Paper: PMC7289793
Source: Rummagene, which extracts columns of genes from supplementary tables. Genes are given as human symbols even where the study used another organism, and not in the table's order.

Column: 41408_2020_Article_332.nxml--Gene
Caption: The 20 most significant differentially expressed genes (DEGs) are listed in Table **3**  The 20 most significant genes from RNA-seq analysisADAMTS2AVPR1ABAG3BCL2L10DNAH2EEF1A2EEPD1FCER1AFOXF2HSPA6ITLN1METMIR3135AMYRIPNKAIN2PLIN2RP11–883A18:3SIGLEC1TNFSF14ZBTB7A
Genes (18): ADAMTS2 AVPR1A BAG3 BCL2L10 DNAH2 EEF1A2 EEPD1 FCER1A FOXF2 HSPA6 ITLN1 MET MYRIP NKAIN2 PLIN2 SIGLEC1 TNFSF14 ZBTB7A
